Paper: PMC11153233
Gene lists read by software from the paper's tables and supplementary files (Rummagene). Names were converted to human gene symbols, whatever the organism studied; row order is not kept.

Column: main.nxml-Table_1-Related_Gene
Genes (15): ADCY5, ATM, ATP1A2, CACNA1B, COL6A3, DCTN1, KCNA4, KMT2B, PANK2, PINK1, PLA2G6, SGCE, SPR, TBC1D24, TH

Column: main.nxml-Table_3-Genea
Genes (6): COL6A3, KMT2B, SGCE, SPR, THAP1, TUBB4A

Column: main.nxml-Table_4-Genea
Genes (12): ADCY5, ATM, ATP1A2, CACNA1B, DCTN1, KCNA4, PANK2, PINK1, PLA2G6, RAB12, TBC1D24, WDR45

Column: mmc1.docx-0-Gene
Genes (19): ADCY5, ATM, ATP1A2, CACNA1B, COL6A3, DCTN1, KCNA4, KMT2B, PANK2, PINK1, PLA2G6, RAB12, SGCE, SPR, TBC1D24, TH, THAP1, TUBB4A, WDR45
